Paper: PMC11914660
Source: Rummagene, which extracts columns of genes from supplementary tables. Genes are given as human symbols even where the study used another organism, and not in the table's order.

Column: 41598_2025_89620_MOESM2_ESM.docx-5-Target
Genes (7): PTGS2 ALOX5 IKBKB PPARG NOS2 PTGS1 CHUK
